Source: Rummagene, which extracts columns of genes from supplementary tables. Genes are given as human symbols even where the study used another organism, and not in the table's order.

Genes (8): CCL2, CXCL10, FGF2, HGF, IL13, IL22, IL9, KITLG
Column: fpsyt-15-1333534.nxml-Table_3-Cytokine

Genes (26): BDNF, CCL2, CCL5, CXCL10, EGF, FGF2, HGF, IL10, IL13, IL15, IL17A, IL18, IL2, IL22, IL27, IL31, IL4, IL5, IL6, IL7, IL9, KITLG, LIF, LTA, TNF, VEGFD
Column: Table_1.docx-0-Cytokine

Paper: PMC10896998
